Paper: PMC7722161
Source: Rummagene, which extracts columns of genes from supplementary tables. Genes are given as human symbols even where the study used another organism, and not in the table's order.

Column: v1.xml-Table_4-Genes
Genes (5): BLK GPR78 KIT BLTP3A UBE2L3
